Paper: PMC6837541 (part 1 of 3)
Gene lists read by software from the paper's tables and supplementary files (Rummagene). Names were converted to human gene symbols, whatever the organism studied; row order is not kept.

Column: pcbi.1007445.s002.xlsx-Melanome-SCMarker
Caption: **S1 Data**  Marker gene list.(XLSX)  Click here for additional data file
Genes (859): A2M, ABCA8, ABCB5, ABCC9, ABCF2, ABLIM1, ACKR1, ACKR3, ACTR10, ADA2, ADAM28, ADAP2, ADAR, ADCY4, ADGRG1, ADGRL4, ADIRF, ADORA2B, ADORA3, AIF1, AK2, AKIRIN1, AKNA, AKR7A2, ALDH9A1, ALOX5, AMD1, ANXA1, ANXA2, ANXA5, AP2S1, APBB1IP, APOBEC3G, APOC2, APOD, APOE, APP, AQP1, AQP9, ARCN1, ARHGAP30, ARHGAP45, ARHGEF3, ARHGEF6, ARL4C, ASF1B, ASPH, ATP1A1, ATP1B3, ATP5ME, ATP5PB, ATP5PO, ATP6V1A, ATP6V1C1, ATXN10, BAIAP2, BANK1, BCAN, BCAS4, BCL11A, BFAR, BGN, BIN2, BIRC5, BLK, BTF3L4, BTG3, BTK, BUB1B, BUD23, C14orf119, C16orf54, C1QA, C1QB, C1QC, C1QTNF3, C1R, C1S, C3, C3AR1, C7, CA14, CABP4, CACYBP, CALCOCO2, CALCRL, CALHM6, CALU, CAMK4, CAMP, CANX, CAPN2, CAPN3, CASP2, CASP8, CAV2, CAVIN2, CCDC124, CCDC141, CCDC80, CCDC88C, CCL14, CCL21, CCL22, CCL3, CCL3L3, CCL4L1, CCL4L2, CCNA2, CCND1, CCND2, CCNDBP1, CCPG1, CCR1, CCR5, CCR7, CCR8, CCT3, CCT8, CD14, CD163, CD180, CD19, CD1C, CD22, CD247, CD248, CD27, CD28, CD34, CD3G, CD4, CD40, CD44, CD5, CD59, CD6, CD69, CD72, CD74, CD79A, CD79B, CD82, CD83, CD84, CD86, CD8A, CD8B, CD93, CD96, CDCA3, CDCA7L, CDCA8, CDH1, CDH11, CDH3, CDH5, CDK1, CDK2, CDK4, CFD, CFH, CFP, CHMP3, CHMP4A, CHMP7, CHURC1, CIAO1, CIITA, CKAP2L, CLDN5, CLEC14A, CLEC17A, CLEC2D, CLEC4A, CLEC4G, CLEC4M, CLTC, CLU, CNDP2, CNN2, CNOT1, CNP, CNR2, COL14A1, COL1A1, COL1A2, COL3A1, COL4A1, COL5A1, COL6A3, COLGALT1, COPA, COPB1, COPG1, CORO1A, COX6B1, COXFA4L3, CP, CR2, CRKL, CRTAM, CRTAP, CSDE1, CSF1R, CSF3R, CSNK1D, CTBP1, CTLA4, CTNNA1, CTNNBL1, CTSB, CTSD, CTSL, CTSS, CUEDC2, CWC15, CXCL12, CXCL13, CXCL14, CXCR4, CXCR5, CXCR6, CYB5R3, CYBB, CYBC1, CYP1B1, CYP4X1, DAG1, DAP3, DAPP1, DCAF7, DCN, DCT, DCTD, DCTN2, DDOST, DDT, DDX3X, DEGS1, DENND1C, DKK3, DNAJA3, DNAJA4, DNAJC3, DNASE2, DOCK2, DOK2, DOK3, DPP9, DPT, DPYD, DTHD1, DTL, DYNLL1, EAF2, ECSCR, EFEMP1, EID1, EIF1AX, EIF2A, EIF2D, EIF2S3, EIF3I, EIF3L, EIF4A1, EIF4B, EIF4E, ELMO1, ELN, ENO1, EPSTI1, ERBB3, ERCC1, ERG, ESAM, ETFA, ETS1, EXOSC4, EXOSC7, F13A1, F2RL3, FABP4, FADS1, FARSA, FASLG, FBLN2, FBN1, FBP1, FCGR2A, FCGR2B, FCGR3A, FCHSD2, FCN1, FCRL1, FCRL2, FCRL5, FGD2, FGD3, FGFR1OP2, FGL2, FGR, FHL2, FIP1L1, FKBP5, FKBP9, FLT4, FMOD, FN1, FOLR2, FOS, FOXP3, FPR1, FPR2, FPR3, FRG1, FUCA2, FUT1, FYN, G0S2, GAPT, GART, GBP5, GGA1, GGT5, GIMAP1, GIMAP2, GIMAP6, GJA1, GLG1, GLRX3, GNAI3, GNS, GPAT4, GPI, GPNMB, GPR18, GPR183, GPRIN3, GPSM3, GRB2, GRN, GRSF1, GSN, GTF2A2, GTF2F1, GZMA, GZMB, GZMH, GZMK, H2AZ2, HACD3, HAVCR2, HCAR2, HCAR3, HCK, HEBP1, HIF3A, HIGD1A, HK3, HLA-DOA, HLA-DOB, HLA-DPB1, HLA-DQB1, HLA-DQB2, HLA-DRA, HLA-F, HM13, HMOX2, HNRNPF, HOPX, HPS5, HSPA5, ICAM1, ICAM3, ICOS, IDH3B, IFI30, IFI44L, IFITM1, IFITM3, IFNAR2, IFT25, IGFBP6, IGFBP7, IGLL1, IGLL5, IGSF11, IGSF6, IKZF1, IKZF3, IL10RA, IL10RB, IL16, IL1B, IL1RN, IL33, IL4I1, IL4R, IL7R, INPP5F, IPCEF1, IRAG2, IRF8, ISLR, ITGA10, ITGAL, ITGAM, ITGB2, ITGB4, ITK, ITM2A, JAK3, JCHAIN, KDR, KIF2C, KIFC1, KIT, KLK6, KLRC3, KLRD1, KLRG1, KLRK1, KRT18, LAG3, LAMA4, LAMP2, LAPTM5, LARS1, LAT2, LBH, LCK, LCP1, LDB2, LDHA, LEPROT, LGALS3, LGALS3BP, LILRA2, LILRB1, LILRB4, LIME1, LIN28A, LONP2, LOX, LOXL2, LOXL3, LOXL4, LPAR1, LPAR6, LRPAP1, LRPPRC, LRRC70, LSP1, LTAP1, LUM, LY9, LYVE1, LYZ, LZTS1, MAB21L3, MAD2L2, MAGEA4, MAGOH, MAP3K11, MAP4, MAP4K1, MATN2, MATR3, MCAM, METAP2, METTL8, MFAP4, MFAP5, MGST3, MIA, MLANA, MLPH, MMRN1, MNDA, MOK, MORF4L2, MPEG1, MPL, MRC1, MS4A1, MS4A4A, MS4A6A, MSL3, MSR1, MT2A, MTHFD2, MTX2, MXRA8, MYADM, MYCT1, MYO10, MYO1F, MYO1G, MZB1, NANOG, NAV2, NBPF15, NCBP2, NCF2, NCKAP1L, NDUFA11, NDUFB3, NDUFC2, NENF, NFKBIZ, NGEF, NHERF1, NIPA2, NIPAL3, NKG7, NLRP1, NOP53, NOSIP, NR1H2, NRP1, NRP2, NSMCE1, NTS, NUDC, NUF2, NUP210, NUSAP1, OAS2, OAS3, OASL, OCIAD1, OLA1, OLR1, OPTN, OR4F16, OR4F29, OR4F3, OSER1, OSTM1, P2RX7, P4HA1, P4HB, PAFAH1B2, PAGE2, PAGE2B, PAICS, PAPOLA, PARP14, PARP8, PARP9, PAX5, PBK, PCBP1, PCED1B, PDAP1, PDCD1, PDCD10, PDCD4, PDCD6, PDE10A, PDE2A, PDGFRB, PDHA1, PDIA6, PDK4, PDLIM1, PDPN, PDXDC1, PEBP1, PGAM1, PGGHG, PHF11, PHLDA1, PHPT1, PIK3AP1, PILRA, PIM2, PKMYT1, PLAC8, PLAC9, PLCG2, PLEK, PLEKHB2, PLEKHJ1, PLIN2, PLIN3, PLP1, PLPP5, PLTP, PLVAP, PMEL, PNRC1, PODN, PODXL, POLD4, POLR2E, PPHLN1, PPIB, PPIE, PRAME, PRC1, PRELID1, PRF1, PRMT2, PROX1, PRPF6, PSAP, PSD4, PSMB2, PSMB4, PSMD9, PSMG3, PTDSS1, PTK2B, PTPN22, PTPN6, PTPN7, PTPRC, PTPRZ1, PTTG1, PTTG1IP, PVRIG, PXDN, QRICH1, RAB11A, RAB31, RABGAP1L, RALGDS, RAN, RARRES2, RASSF2, RBBP4, RBM3, RBM4, RBMX, RBX1, RCSD1, RDH11, RETSAT, RFTN1, RGS1, RGS19, RGS5, RHOF, RHOH, RIPOR2, RNASE6, RNF19A, RNF7, RNH1, ROBO4, RPN1, RPN2, RRAGA, RRM2, RTKN2, RTN4, RUBCNL, S100A8, S100A9, S100B, SAA1, SAA2, SAMD3, SAMHD1, SAMSN1, SCARB2, SCD, SCIN, SDCBP, SDF2, SEL1L3, SELENOH, SELENOP, SELL, SEMA4D, SERBP1, SERINC1, SERINC5, SERPINA1, SERPINA3, SERPINB1, SERPINB6, SERPINB9, SERPINE2, SF3A3, SFRP1, SGCE, SGK1, SHC1, SHISA2, SIGLEC14, SIGLEC9, SIVA1, SKIC8, SLA, SLA2, SLAMF6, SLAMF7, SLAMF8, SLC11A1, SLC19A2, SLC25A13, SLC25A4, SLC26A2, SLC2A3, SLC35B2, SLC39A1, SLC3A2, SLC44A2, SLC45A2, SLC4A8, SLC66A1, SLC7A7, SLCO2A1, SLCO2B1, SLFN5, SLU7, SMAD1, SMAP2, SMC3, SMIM29, SMOC2, SNAP23, SNAP47, SNX1, SNX20, SNX9, SORL1, SP100, SP140, SPARC, SPATA13, SPCS2, SPG21, SPTSSA, SRSF1, SRSF10, SSR1, SSR2, SSR3, SSX2, SSX2B, ST8SIA4, STAB1, STAB2, STAT3, STAT4, STAU1, STING1, STK10, STK17B, STK38, STMN1, STMP1, STOM, STX16, SULF1, SUMF2, SUMO2, SYK, SYTL3, TAGLN, TAP1, TARP, TBXAS1, TC2N, TCF4, TCL1A, TENT5C, TERT, TESPA1, TF, TFAP2C, TFF2, TFPI, TGFBI, TGFBR2, TGOLN2, THBS1, THEMIS, THY1, TIE1, TIGIT, TLR10, TLR2, TLR4, TMBIM4, TMC8, TMED10, TMED2, TMEM154, TMEM176B, TMEM87A, TMX1, TNFAIP8, TNFRSF11B, TNFRSF12A, TNFRSF1B, TNFRSF9, TNFSF13, TNXB, TOP2A, TOR1AIP1, TOR1AIP2, TPI1, TPM4, TPX2, TRA2B, TRAF1, TRAF3IP3, TRAF5, TREM1, TREM2, TRIM73, TRIM74, TRPM1, TSEN54, TSN, TSNAX, TSPAN14, TSPAN18, TSPYL1, TUBA1B, TUBA1C, TUBA4A, TUBB, TXK, TYR, TYRP1, UBASH3A, UBE2C, UHMK1, UPK3BL1, UQCRH, USP15, USP22, VAPA, VCAM1, VCX, VIM, VOPP1, VWF, WDR33, WSB1, XCL1, XCL2, XRCC6, YIPF5, YTHDC1, ZBTB38, ZC3HAV1, ZFAND5, ZKSCAN1, ZNF106, ZNF429, ZNF674, ZSCAN29

Column: pcbi.1007445.s002.xlsx-Melanome-Top_expressed
Caption: **S1 Data**  Marker gene list.(XLSX)  Click here for additional data file
Genes (852): ABCC9, ACTB, ACTG1, ACTR2, ACTR3, AHNAK, AIP, AKIP1, ALDOA, ANAPC11, ANAPC16, ANAPC5, ANKRD10, ANKRD44, ANP32B, ANXA1, ANXA2, ANXA5, ANXA6, AP1S2, AP2M1, APEX1, APOBEC3C, APOD, APRT, ARF1, ARF5, ARGLU1, ARHGAP15, ARHGAP45, ARHGDIB, ARHGEF1, ARL6IP1, ARL6IP4, ARL6IP5, ARLN, ARPC1B, ARPC2, ARPC3, ARPC4, ARPC5, ARPP19, ASAH1, ASTN2, ATF4, ATF7IP, ATP1A1, ATP1B3, ATP5F1A, ATP5F1B, ATP5F1C, ATP5F1D, ATP5F1E, ATP5IF1, ATP5MC1, ATP5MC2, ATP5MC3, ATP5ME, ATP5MF, ATP5MG, ATP5MJ, ATP5MK, ATP5PB, ATP5PD, ATP5PF, ATP5PO, ATP6AP1, ATP6AP2, ATP6V0B, ATP6V0E1, ATP6V1E1, ATP6V1F, ATP6V1G1, ATRAID, AUP1, B2M, BBLN, BCAP31, BRD2, BRK1, BSG, BST2, BTF3, BTG1, BTN3A2, BUB3, BZW1, C11orf58, C12orf57, C17orf75, C19orf53, C1QBP, C6orf62, C9orf78, CALM1, CALM2, CALR, CANX, CAP1, CAPZA1, CAPZA2, CAPZB, CBX3, CCL5, CCND3, CCNI, CCNL1, CCT3, CCT6A, CCT7, CCT8, CD164, CD2, CD37, CD3D, CD3E, CD3G, CD44, CD46, CD47, CD48, CD52, CD53, CD63, CD69, CD74, CD82, CD99, CDC37, CDC42, CDC42SE1, CDC42SE2, CDK5RAP3, CELF2, CFL1, CFLAR, CHCHD2, CHMP1B, CHMP2A, CHP1, CIAO1, CIAO2B, CIB1, CIRBP, CLEC2D, CLIC1, CLK1, CLNS1A, CLTA, CNBP, CNN2, COA1, COPE, COPS6, COPZ1, CORO1A, COTL1, COX4I1, COX5A, COX5B, COX6A1, COX6B1, COX6C, COX7A2, COX7A2L, COX7B, COX7C, COX8A, COXFA4, CPNE1, CRIP1, CSDE1, CSNK1A1, CSNK2B, CST3, CST7, CSTB, CTNNB1, CTSA, CTSB, CTSC, CTSD, CTSS, CUTA, CXCR4, CYB5R3, CYBC1, CYCS, CYP20A1, CYTIP, DAD1, DAZAP2, DBI, DDIT4, DDOST, DDX17, DDX24, DDX39B, DDX3X, DDX5, DDX6, DEGS1, DFFA, DNAJA1, DNAJB1, DNAJB6, DNAJC8, DPP7, DSTN, DUSP1, DUSP2, DYNLL1, DYNLRB1, ECH1, EDF1, EEF1A1, EEF1B2, EEF1D, EEF1G, EEF2, EID1, EIF1, EIF2S3, EIF3C, EIF3D, EIF3E, EIF3F, EIF3G, EIF3H, EIF3I, EIF3K, EIF3L, EIF3M, EIF4A1, EIF4A2, EIF4B, EIF4G2, EIF4H, EIF5A, ELF1, ELOB, EMC4, EMP3, ENO1, ERGIC3, ERH, ERP29, ETNK1, EWSR1, EZR, FAU, FBLIM1, FBXO7, FCMR, FDFT1, FIS1, FKBP1A, FKBP5, FOS, FTH1, FTL, FUS, FXYD5, FYB1, GABARAP, GABARAPL2, GANAB, GAPDH, GATD1, GDI2, GHITM, GIMAP4, GLIPR1L2, GLTP, GMFG, GNAS, GNG5, GOSR1, GPI, GPX1, GPX4, GRB2, GRN, GSTK1, GSTO1, GSTP1, GTF3A, GUK1, GYPC, H2AZ1, H3-3B, H4C3, HADHA, HCLS1, HCST, HERPUD1, HFE, HIF1A, HIGD2A, HINT1, HLA-A, HLA-B, HLA-C, HLA-DPA1, HLA-DPB1, HLA-DRA, HLA-DRB1, HLA-DRB5, HLA-E, HLA-F, HM13, HMGB1, HMGN1, HMGN2, HMGN3, HNRNPA1, HNRNPA2B1, HNRNPC, HNRNPDL, HNRNPF, HNRNPH1, HNRNPK, HNRNPM, HNRNPR, HP1BP3, HSP90AA1, HSP90AB1, HSP90B1, HSPA1A, HSPA1B, HSPA5, HSPA8, HSPA9, HSPB1, HSPD1, HSPE1, ID2, IDS, IER2, IFI16, IFI6, IFITM1, IFITM2, IFITM3, IK, IKZF3, IL2RG, IL32, ILF2, ILF3, IRF1, IRF9, ISCU, ISG15, ISG20, ITGB1, ITGB2, ITM2B, JAK1, JAK3, JUN, JUNB, KLF6, KLRD1, KMT2E, KRTCAP2, L2HGDH, LAMP2, LAMTOR4, LAMTOR5, LAPTM4A, LAPTM5, LCK, LCP1, LDHA, LDHB, LEPROTL1, LGALS1, LGALS3, LGALS3BP, LIMS1, LITAF, LMAN2, LMNA, LRRFIP1, LRTOMT, LSP1, LTAP1, LUC7L3, LY6E, LYZ, M6PR, MAB21L3, MAGED2, MAP1LC3B, MAPK1IP1L, MAT2A, MAT2B, MATR3, MBNL1, MBOAT1, MCFD2, MCL1, MDH1, MDH2, MDM4, METTL21A, MIF, MLANA, MLF2, MOB1A, MORF4L1, MORF4L2, MRFAP1, MRPS21, MRPS6, MSN, MT2A, MTFMT, MTRFR, MYH9, MYL12A, MYL12B, MYL6, N4BP2L2, NACA, NAP1L1, NAP1L4, NDUFA1, NDUFA11, NDUFA12, NDUFA13, NDUFB10, NDUFB2, NDUFB3, NDUFB4, NDUFB7, NDUFB8, NDUFB9, NDUFC2, NDUFS5, NDUFS7, NDUFS8, NDUFV2, NDUFV3, NEDD8, NFKBIA, NHP2, NKG7, NME2, NMNAT1, NONO, NOP10, NOP58, NPC2, NPIPB3, NPM1, NUCLEOLIN, NUDC, OAZ1, ODF2L, OGT, OPHN1, ORAI2, ORC4, OS9, OST4, OSTC, P3H4, P4HB, PA2G4, PABPC1, PAFAH1B2, PAIP2, PAPOLA, PARK7, PCBP1, PCBP2, PCMT1, PDCD4, PDCD6, PDIA3, PDIA6, PDLIM5, PEBP1, PFDN5, PFN1, PGAM1, PGK1, PHAX, PHB1, PHB2, PIGT, PIK3IP1, PIP4K2A, PKM, PLAAT4, PLAC8, PLP2, PMEL, PNISR, PNPO, PNPT1, PNRC2, POLD4, POLR2L, POMP, POU5F1, PPIA, PPIB, PPP1CA, PPP1CB, PPP1R15A, PPP2R1A, PPP2R5C, PPT1, PRDX1, PRDX2, PRDX5, PRDX6, PRELID1, PRKAR1A, PRMT2, PRR13, PRRC2C, PSAP, PSMA1, PSMA2, PSMA3, PSMA4, PSMA6, PSMA7, PSMB1, PSMB10, PSMB2, PSMB3, PSMB4, PSMB6, PSMB7, PSMB8, PSMB9, PSMC5, PSMD4, PSMD8, PSME1, PSME2, PTGES3, PTMA, PTPN2, PTPRC, PTPRCAP, PTTG1IP, PUF60, QPCTL, RAB1B, RAB27A, RAB42, RAB7A, RABAC1, RAC2, RACK1, RAN, RAP1B, RBM3, RBM34, RBM39, RBM4, RBM6, RBMX, RBX1, RESF1, RGS1, RGS2, RHOA, RNASEK, RNF213, RNF7, RNH1, RPL10, RPL10A, RPL11, RPL12, RPL13, RPL13A, RPL14, RPL15, RPL17, RPL18, RPL18A, RPL19, RPL21, RPL22, RPL23, RPL23A, RPL24, RPL26, RPL27, RPL27A, RPL28, RPL29, RPL3, RPL30, RPL31, RPL32, RPL34, RPL35, RPL35A, RPL36, RPL36A, RPL36AL, RPL37, RPL37A, RPL38, RPL39, RPL4, RPL41, RPL5, RPL6, RPL7, RPL7A, RPL7L1, RPL8, RPL9, RPLP0, RPLP1, RPLP2, RPN1, RPN2, RPS10, RPS11, RPS12, RPS13, RPS14, RPS15, RPS15A, RPS16, RPS17, RPS18, RPS19, RPS2, RPS20, RPS21, RPS23, RPS24, RPS25, RPS26, RPS27, RPS27A, RPS27L, RPS28, RPS29, RPS3, RPS3A, RPS4X, RPS4Y1, RPS5, RPS6, RPS7, RPS8, RPS9, RPSA, RSL1D1, RTRAF, S100A10, S100A11, S100A4, S100A6, S100B, S1PR2, SAR1A, SARAF, SAT1, SCD5, SDCBP, SEC11A, SEC11C, SEC61A1, SEC61B, SEC61G, SELENOH, SELENOK, SELENOW, SERF2, SERINC1, SERINC3, SERP1, SERPINB9, SERPINE2, SET, SF3B1, SF3B6, SH3BGRL, SH3BGRL3, SHISA5, SHISA9, SKP1, SLA, SLC25A3, SLC25A5, SLC25A6, SLC2A3, SLC35F6, SLC3A2, SMIM14, SNRPB, SNRPD2, SNRPG, SNU13, SNURF, SNX17, SOD1, SON, SP100, SPC25, SPCS1, SPCS2, SPTLC1, SQSTM1, SRGN, SRI, SRP14, SRP9, SRRM2, SRSF10, SRSF11, SRSF2, SRSF3, SRSF5, SRSF6, SRSF7, SSBP1, SSR1, SSR2, SSR3, SSR4, ST13, STAT1, STAT2, STAT3, STK17B, STK4, STMN1, STOM, SUB1, SUMF2, SUMO1, SUMO2, SYNGR2, TAF7, TAGLN2, TALDO1, TAP1, TAPBP, TAX1BP1, TBCA, TECR, TGOLN2, THRAP3, TIGD1, TIMP1, TIPE1, TKT, TM9SF2, TMA7, TMBIM4, TMBIM6, TMED10, TMED2, TMED9, TMEM212, TMEM230, TMEM258, TMEM50A, TMEM59, TMSB10, TMSB4X, TNFAIP3, TNFRSF14, TOB1, TOMM20, TOMM6, TOMM7, TOR1AIP2, TPI1, TPM3, TPM4, TPP1, TPT1, TRA2A, TRAF3IP2, TRAM1, TRAPPC2, TRIM22, TRMT112, TSC22D3, TSPO, TSPYL1, TUBA1A, TUBA1B, TUBB, TUFM, TXN, TXNIP, U2AF1, UBA1, UBA52, UBB, UBC, UBE2D3, UBE2L6, UBE2V1, UBL5, UBXN1, UCP2, UFC1, UGT8, UQCR10, UQCR11, UQCRC1, UQCRH, UQCRQ, USP33, UTP11, UXT, VAMP8, VAT1, VCP, VDAC1, VDAC2, VIM, VMP1, VPS28, WARS1, WDR1, WDR55, WDR83OS, WSB1, XAF1, XPNPEP3, XRCC5, XRCC6, YPEL5, YWHAB, YWHAE, YWHAQ, YWHAZ, ZC3HAV1, ZFP36, ZFP36L1, ZFP36L2, ZNF207, ZNF655

Column: pcbi.1007445.s002.xlsx-Melanome-Top_Variable
Caption: **S1 Data**  Marker gene list.(XLSX)  Click here for additional data file
Genes (628): ACKR1, ACKR3, ACOD1, ACRV1, ACSM3, ACTRT3, ADA, ADAM28, ADAM8, ADCYAP1, ADH1B, ADORA2A, ADRB2, ADTRP, AIF1, ALOX5, ALOX5AP, ALPG, ANXA2R, APLNR, APOA5, APOBEC3A_B, APOBEC3H, APOC2, APOD, APOL3, AQP1, AQP3, AQP9, AREG, ARRDC2, ASB12, ASPRV1, BANK1, BATF, BCL11A, BEND5, BEX2, BEX5, BIK, BLNK, BTK, C12orf75, C19orf33, C1QA, C1QB, C1QC, C1S, C1orf162, C1orf54, C20orf202, C3, C3AR1, C5orf47, CA3, CA6, CALHM6, CAMK4, CASP12, CAVIN2, CCL13, CCL14, CCL17, CCL18, CCL19, CCL2, CCL20, CCL21, CCL24, CCL25, CCL3, CCL3L1, CCL3L3, CCL4, CCL4L1, CCL4L2, CCL7, CCL8, CCR2, CCR3, CCR4, CCR5, CCR7, CCR8, CCRL2, CD14, CD160, CD163, CD177, CD180, CD19, CD1B, CD1C, CD200R1, CD22, CD247, CD27, CD300A, CD3D, CD4, CD40, CD40LG, CD69, CD70, CD72, CD79A, CD79B, CD83, CD8A, CD8B, CDA, CDKN2D, CEACAM21, CER1, CETN1, CFP, CH25H, CHI3L1, CHI3L2, CHRD, CHST8, CISH, CLC, CLCF1, CLDN5, CLEC14A, CLEC4A, CLEC4G, CLEC4M, CLEC5A, CLIC3, CLMB, CMA1, CMTM2, CNR2, COL13A1, COL1A1, COL1A2, COL3A1, COX4I2, COXFA4L3, CPA3, CPLX4, CR2, CRABP2, CRB3, CRCT1, CRIP3, CSF1R, CSF2, CSHL1, CST6, CST7, CTLA4, CTSG, CTSW, CTXN3, CX3CR1, CXCL1, CXCL10, CXCL11, CXCL12, CXCL13, CXCL14, CXCL2, CXCL3, CXCL5, CXCL8, CXCL9, CXCR3, CXCR5, CXCR6, CYP4F12, CYP7A1, CYSLTR1, CYSLTR2, DCN, DEGS2, DERL3, DNASE1L3, DOK2, DOK3, DPEP2, DPEP3, DPT, DUSP2, E2F5, EAF2, ECSCR, EDARADD, EDN3, EFEMP1, EGR4, EPHA1, EPHX3, EPYC, ESAM, ESM1, F13A1, FABP1, FABP4, FAM177B, FAM229A, FAM24B, FASLG, FBP1, FCER1A, FCER1G, FCER2, FCGR3A, FCN1, FCRL5, FCRL6, FCRLA, FDCSP, FFAR3, FGF20, FGFBP2, FGR, FNDC11, FOLR2, FOXN4, FPR1, FPR2, FSCB, FXYD2, G0S2, GADD45G, GAGE12D, GAGE12J, GAGE2A, GAGE4, GAGE5, GAL, GAP43, GCHFR, GCSAM, GDF9, GGTA1, GH1, GIMAP2, GIMAP7, GJA4, GJD2, GLRA1, GNG8, GNGT2, GNLY, GPA33, GPR141, GPR15, GPR150, GPR15LG, GPR171, GPR18, GPR183, GPR25, GPR34, GPR84, GPX3, GRAP, GRTP1, GSTA2, GTSF1, GTSF1L, GZMA, GZMB, GZMH, GZMK, GZMM, H1-3, H1-6, H2BC3, H3C1, H4C1, H4C11, H4C2, HACD4, HAMP, HAS1, HBA1, HBA2, HBB, HBG1, HBG2, HCAR2, HCAR3, HCK, HDC, HHATL, HHEX, HLA-DMA, HLA-DMB, HLA-DOB, HLA-DQA1, HLA-DQB1, HLA-DRA, HOPX, HP, HPCAL4, HRG, HSD11B2, HSPA6, HVCN1, ICAM2, ICOS, ID1, IFI30, IFIT2, IFNA17, IFNA7, IFNA8, IFNG, IGFBP3, IGFL2, IGLL1, IGLL5, IGSF6, IL12A, IL17C, IL18RAP, IL1B, IL1R2, IL1RN, IL2, IL21, IL23A, IL26, IL33, IL36G, IL36RN, IL4I1, IL6, IL7R, IRF8, JCHAIN, KCNG1, KDF1, KIR2DL3, KIR2DL4, KIR3DL2, KLHDC9, KLHL34, KLRB1, KLRC1, KLRC3, KLRC4-KLRK1, KLRF1, KLRF2, KLRK1, KRT1, KRT72, KRT86, KRTAP2-3, KRTAP20-3, KRTDAP, LAIR2, LALBA, LAMP5, LAT2, LCE1A, LCE3D, LCN10, LCN2, LCN8, LGALS2, LGR6, LHFPL7, LILRA2, LILRA4, LIM2, LIME1, LPAR2, LST1, LTA, LTB, LTC4S, LUM, LY6G5C, LY86, LYVE1, MAL, MAPK15, MARCO, MBOAT4, MCEMP1, MCUB, MFAP4, MFNG, MGP, MIA, MMP1, MMP7, MNDA, MORN3, MPZL3, MRGPRD, MRGPRX2, MS4A1, MS4A4A, MS4A6A, MSMB, MUSTN1, MZB1, NCF1, NCF4, NCR1, NCR3, NEBL, NECAB2, NEFL, NINJ2, NKG7, NMRK2, NPFFR1, NTS, NUDT10, NUP62CL, OASL, OCM, OR10G3, OR10G7, OR11H1, OR11H2, OR11L1, OR1D4, OR1L6, OR1L8, OR1N2, OR2B6, OR2G6, OR2M3, OR4C3, OR4D5, OR4P4, OR52H1, OR5A1, OR5A2, OR5AP2, OR5L1, OR5W2, OR6B2, OR7D4, OR8D4, OSM, OVGP1, P2RX3, P2RY10, P2RY14, PAGE1, PANX3, PARD6A, PDCD1, PDLIM1, PGA4, PI16, PITX1, PLA2G2A, PLA2G2C, PLA2G2D, PLAC9, PLD4, PLEK, PLEKHF1, PLVAP, PMCH, PMEL, PNMA3, PNMT, PNOC, PON3, POU5F1B, PPBP, PPP1R27, PPP1R2C, PRF1, PROKR1, PTGDR, PTGDS, PTGER2, PVALB, PYDC2, RAB19, RAB25, RARRES2, RASSF7, RBM11, RGCC, RGS13, RGS2, RHCG, RHEBL1, RHOV, RLN2, RNASE1, RNASE10, RNASE13, RNASE2, RNASE3, RNASE6, RPL21, RXFP4, S100A12, S100A14, S100A7, S100A8, S100A9, S1PR4, SAA1, SAMD3, SCGB3A1, SCGB3A2, SDS, SELL, SERPINA11, SERPINA3, SERPINA6, SERPINB2, SERPINE2, SFRP2, SFRP4, SH2D1B, SIGLEC6, SIM1, SIRPG, SIT1, SLC2A5, SLC35D3, SLC40A1, SMIM24, SMIM43, SMOC2, SNAI3, SNAP91, SOWAHD, SPINK1, SPINK2, SPINT2, SPP1, SPRR1B, SPRR2A, SPRR2B, SPRR2D, SPRR2F, SPRR3, SPRR4, SRARP, STAP1, STMN4, SUSD3, SYNGR3, SYTL1, TAAR2, TAGLN, TARP, TAS2R16, TAS2R3, TAS2R42, TAS2R60, TCAP, TCEAL2, TCL1A, TEX13A, TEX38, TF, THAP11, THY1, TIGIT, TIPE2, TMEM121B, TMEM176A, TMEM176B, TMEM204, TMEM252, TMEM71, TNF, TNFRSF10C, TNFRSF13B, TNFRSF17, TNFRSF18, TNFRSF25, TNFRSF4, TNNI2, TNNI3, TPSAB1, TPSB2, TPSD1, TRAT1, TREM1, TREM2, TREML2, TRH, TRIM15, TRIM69, TSTD1, TTC16, TUBA4A, TXK, TYROBP, UBD, UCHL1, UTS2, VCAM1, VMO1, VNN2, VPREB3, VSIG4, VSTM2A, WNT1, WNT10B, XAGE2, XCL1, XCL2, ZBED2, ZBTB16, ZBTB32, ZCCHC12, ZCCHC18, ZFP57, ZG16B, ZNF17, ZNF296, ZNF416, ZNF442, ZNF571, ZNF683, ZNF879, ZXDA

Column: pcbi.1007445.s002.xlsx-Melanome-FindMarker
Caption: **S1 Data**  Marker gene list.(XLSX)  Click here for additional data file
Genes (851): A2M, AAMP, AASDHPPT, AATF, ABCF3, ACADM, ACO2, ACOT9, ACP1, ACTL6A, ADAM28, ADIPOR1, ADPGK, ADPRS, ADRM1, ADSL, AGA, AHCY, AIF1, AKR1B1, AKR1C3, ALG5, AMZ2, ANAPC11, ANXA2, ANXA5, ANXA6, ANXA7, AP1M1, AP1S2, AP2S1, AP3S1, APEX1, APOC1, APOC2, APOD, APOE, AQP1, ARF4, ARFRP1, ARHGAP45, ARHGDIB, ARL2, ARL2BP, ARPC1A, ASAH1, ASCC2, ASH2L, ASNSD1, ATG16L1, ATG3, ATOX1, ATP1B3, ATP5MC1, ATP5ME, ATP5MK, ATP6AP1, ATP6V0B, ATP6V0D1, ATP6V0E1, ATP6V0E2, ATP6V1B2, ATP6V1E1, ATP6V1F, ATRAID, ATXN7L3B, BABAM1, BANK1, BBLN, BCAN, BCAS2, BCKDHA, BCL11A, BCL2A1, BECN1, BEX3, BGN, BHLHE40, BLOC1S1, BLVRA, BMERB1, BRIX1, BST2, BTN3A1, BUD23, BUD31, BZW2, C16orf54, C19orf53, C1D, C1QBP, C1orf162, C3AR1, CALHM6, CAPG, CAPN3, CAPS, CAPZA2, CASP1, CASP4, CASTOR1, CBLB, CBR1, CCL4, CCL4L1, CCL4L2, CCL5, CCN1, CCNG1, CCR1, CCT2, CCT3, CCT4, CCT7, CCT8, CD14, CD163, CD19, CD2, CD22, CD37, CD3D, CD3E, CD3G, CD52, CD53, CD58, CD63, CD74, CD79A, CD79B, CD81, CD83, CD86, CD8A, CD9, CD96, CDC25B, CDV3, CHLSN, CHMP2A, CHMP5, CIAO2B, CIITA, CLNS1A, CLPP, CLTA, CMC2, CMTM6, CNIH1, CNIH4, CNN2, CNN3, CNPY2, COA3, COPB2, COPS3, COPS4, COPS5, COPS6, COPS7A, CORO1A, COTL1, COX17, COX5A, COX7B, CPQ, CPVL, CREG1, CRIP2, CRYAB, CSF1R, CSNK2A1, CSRP1, CST3, CST7, CSTF3, CTBS, CTNNBL1, CTSD, CTSL, CXCR4, CYC1, CYSTM1, CYTIP, DARS1, DBI, DBNL, DCT, DCTD, DCXR, DDIT3, DDT, DDX56, DENND2D, DGCR6L, DHPS, DHRS7, DNAJA3, DNAJB1, DNAJB11, DNAJB9, DNAJC7, DNPH1, DPM1, DSTN, DUSP1, DUSP10, DUSP2, DUSP23, DUSP6, DYNLL1, DYNLRB1, ECHS1, ECI2, EEF1B2, EEF1E1, EEF1G, EGR1, EIF2B1, EIF2D, EIF3M, EIF4A3, EIF4E2, EIF6, ELOF1, ELOVL1, ELP2, ELP5, EMC3, EMC4, EMC6, EMC7, EMG1, ENG, EOLA2, ERGIC2, ERGIC3, ERLEC1, ERRFI1, ESD, ETFA, ETFB, ETHE1, EXOC3, EXOC4, FABP5, FABP7, FAM174C, FAM32A, FAM3C, FARSA, FASTK, FASTKD3, FBL, FBXO7, FCER1G, FCGR2A, FCGR3A, FCMR, FCRL1, FDPS, FGD2, FGL2, FIS1, FKBP2, FLII, FN1, FOS, FOXP1, FTL, FXYD3, FXYD5, FYN, GABARAPL1, GABARAPL2, GADD45B, GADD45GIP1, GBP5, GDF15, GET3, GFM1, GLB1, GLMP, GLO1, GLOD4, GLUL, GMPS, GNG10, GNL3, GNPTG, GORASP2, GOSR2, GPM6B, GPNMB, GPR108, GPR143, GPX1, GPX4, GRN, GRPEL1, GSN, GSTM4, GSTO1, GSTP1, GTF2B, GUSB, GZMA, GZMK, H2AC18, H2AC19, H2AZ1, H2BC12, HADHB, HARS1, HAT1, HAVCR2, HCK, HDAC1, HDDC2, HEXB, HIBCH, HIKESHI, HLA-B, HLA-DMA, HLA-DMB, HLA-DPB1, HLA-DQA1, HLA-DQA2, HLA-DQB1, HLA-DQB2, HLA-DRA, HLA-DRB1, HLA-E, HMGB2, HMGN3, HPF1, HSD17B11, HSD17B4, ID2, IDH3A, IDH3G, IER2, IER3, IER3IP1, IFI27, IFI27L2, IFI35, IFI6, IFITM1, IFITM3, IFT25, IGFBP7, IGLL5, IGSF6, IGSF8, IL10RB, IL2RG, IL32, IL7R, ILF2, ILK, IMPDH2, IRF2, IRF8, IRF9, ISCU, ITGAL, ITGB2, ITM2A, ITM2C, JTB, JUNB, KEAP1, KLHDC3, KLRK1, KRT18, KXD1, KYNU, LAMTOR1, LAMTOR2, LAMTOR4, LAMTOR5, LAP3, LAPTM5, LAS1L, LCK, LCMT1, LCP1, LGALS1, LGALS3, LGALS3BP, LHFPL6, LILRB2, LILRB4, LIPA, LITAF, LMNA, LPCAT1, LSM1, LSM10, LSM7, LSP1, LYPLA1, LYRM9, MAD2L1BP, MAFB, MAGEA4, MAGED2, MAGOH, MDH2, MDK, MED8, MEF2C, METTL26, METTL5, METTL9, MFGE8, MFSD1, MGAT1, MIA, MKRN2, MMADHC, MNDA, MORF4L2, MPG, MPLKIP, MRPL16, MRPL20, MRPL28, MRPL3, MRPL33, MRPL34, MRPL36, MRPL37, MRPL39, MRPL40, MRPL47, MRPL51, MRPL53, MRPS18A, MRPS21, MRPS22, MRPS24, MRPS30, MRPS33, MRPS34, MRPS6, MRPS7, MS4A1, MS4A6A, MSR1, MT2A, MYC, MYD88, MYDGF, MYG1, NAA10, NAGK, NARS1, NAXE, NCBP2, NCF1, NCF2, NCOA4, NDUFA13, NDUFA2, NDUFA5, NDUFA7, NDUFAB1, NDUFAF3, NDUFAF8, NDUFB10, NDUFB2, NDUFB5, NDUFB7, NDUFB9, NDUFS2, NDUFS4, NDUFS5, NDUFS7, NDUFS8, NDUFV1, NDUFV2, NEDD8, NELFCD, NELFE, NEU1, NGRN, NHP2, NICOL1, NIFK, NIPA2, NKG7, NMD3, NME1, NME2, NOL11, NOL7, NOLC1, NOP10, NPC2, NR1H2, NR4A1, NREP, NSG1, NT5C3A, NTMT1, NUBP2, NUPR1, NUTF2, OAT, OSTC, OSTF1, OXA1L, PARL, PBXIP1, PCMT1, PCMTD2, PDCD5, PDCD6, PDHB, PDK4, PDLIM2, PEF1, PET100, PFDN2, PFKP, PGAM1, PGRMC1, PHB2, PHF5A, PIGT, PILRA, PIN1, PLEK, PLEKHB1, PLEKHJ1, PLIN2, PLP1, PLP2, PLPP1, PLRG1, PLTP, PMEL, PMP22, PNKD, PNRC1, POLE3, POLR1D, POLR2C, POLR2J, POLR2K, POLR3K, POP4, POP5, POU2F2, PPA1, PPCS, PPIC, PPP1CA, PPP1R15A, PPT1, PRAME, PRDX1, PRDX2, PRDX3, PRDX4, PREB, PRELID1, PRF1, PRKCH, PRMT1, PRNP, PRPF31, PRPS2, PSAP, PSENEN, PSMA4, PSMA6, PSMB1, PSMB3, PSMB5, PSMB6, PSMB7, PSMB8, PSMC1, PSMC4, PSMD12, PSMD2, PSMD4, PSMD6, PSMD7, PSME2, PSMG3, PSMG4, PTPRC, PTPRCAP, PTTG1IP, PUF60, PWP1, QDPR, QPCT, QTRT1, RAB13, RAB24, RAB34, RAB5IF, RABAC1, RABGGTB, RAC2, RACK1, RAE1, RANBP1, RASSF4, RCN2, RDH5, RGS1, RGS5, RHBDD2, RHOC, RHOF, RIPOR2, RNASEH1, RNF181, RNH1, ROMO1, RPF1, RPL10A, RPL13A, RPL29, RPL36, RPL36A-HNRNPH2, RPL38, RPL39, RPS10, RPS11, RPS15A, RPS16, RPS19, RPS26, RPS28, RPS29, RPS4Y1, RPS5, RRAGA, RRP1, RTCB, RTF2, RTL8A, RUVBL2, S100A10, S100A11, S100A13, S100A16, S100A6, S100A9, S100B, SAA1, SAMM50, SARNP, SAT1, SBDS, SCAMP3, SCOC, SDCBP, SDHA, SDHD, SEC11C, SEC13, SEC23B, SEC61B, SEC61G, SELENOK, SELENOM, SELENOS, SELL, SERPINA1, SERPINA3, SERPINE2, SF3A3, SF3B5, SF3B6, SFRP1, SFT2D1, SGK1, SH3BGRL, SLA, SLA2, SLAMF6, SLC1A5, SLC25A11, SLC25A37, SLC25A39, SLC31A2, SLC35A4, SLC35B2, SLC35H1, SLC39A3, SLC3A2, SLC41A3, SLC71A1, SLC7A7, SLIRP, SMIM15, SMIM26, SMIM7, SMS, SNRNP40, SNRPC, SNRPG, SNX10, SNX3, SNX6, SOD2, SP110, SPARC, SPOCK2, SPON2, SPP1, SRA1, SRGN, SRI, SRP68, SRPX, SRSF9, SSBP1, SSU72, ST3GAL4, ST6GAL1, STARD3NL, STAT1, STOML2, STRAP, STX10, STXBP3, SUCLG2, SUGT1, SYK, SYNGR2, TAF9, TALDO1, TARS1, TBC1D10A, TBXAS1, TCF4, TCF7, TCP1, TECR, TESC, TFG, TFPI, TGFBR2, TGIF1, TGM2, THBS1, THEMIS2, THOC7, TIGIT, TIMM23, TIMM8B, TIMMDC1, TIMP1, TIPARP, TKT, TM4SF1, TMBIM1, TMED1, TMED3, TMED4, TMED9, TMEM106C, TMEM126A, TMEM126B, TMEM128, TMEM147, TMEM14B, TMEM167B, TMEM179B, TMEM219, TMEM222, TMEM230, TMEM256, TMEM258, TMEM98, TMSB4X, TMX2, TMX4, TNFAIP3, TNFRSF12A, TNFRSF1B, TNFSF13, TNFSF13B, TOMM5, TPD52L2, TPI1, TRAF5, TRAPPC5, TRIML2, TRMT10C, TRPV2, TSC22D1, TSC22D3, TSEN15, TSLIG1, TSPAN4, TSPO, TSPYL2, TTC1, TUBA1A, TUBA1B, TUBB4B, TUFM, TVP23B, TXN2, TXNDC9, TXNIP, TXNL1, TYMP, TYR, TYROBP, UBE2V2, UFC1, UPP1, UQCRC1, UQCRC2, UQCRFS1, UQCRH, USP39, VAMP5, VAMP7, VAMP8, VAT1, VBP1, VDAC2, VDAC3, VIM, VKORC1, VPS25, VPS29, VPS4A, VPS51, WARS1, WDR46, XBP1, YIPF3, YTHDF2, ZFAND6, ZFP36, ZNF331, ZNF622
